Paper: PMC12959240
Source: Rummagene, which extracts columns of genes from supplementary tables. Genes are given as human symbols even where the study used another organism, and not in the table's order.

Column: v1.xml-Table_2-UCSC_RefGene_Name
Genes (6): MYO1G, FAM184B, FIBCD1, LTBP3, CTDSPL2, PDE10A
